Paper: PMC5166524
Gene lists read by software from the paper's tables and supplementary files (Rummagene). Names were converted to human gene symbols, whatever the organism studied; row order is not kept.

Column: jcav07p2165.nxml--ABL1
Caption: Expression and mutation frequency are summarized in table **3**  Overview of results of the biomarker screening. Data for the percentage of tumours expressing each marker as well as the percentage of tumours showing inactivating genetic variants are shownEGFRERBB2FASFGFR1FIGFFLT4HRASIGF1IGF2KDRKITKRASMDM2METMTORNOTCH1NRASPIK3CARETTP53
Genes (5): CSF1R, FGFR3, JAK2, NOTCH1, RET

Column: jcav07p2165.nxml--AKT1
Genes (5): CTNNB1, FLT3, JAK3, NPM1, SMAD4

Column: jcav07p2165.nxml--ALK
Genes (5): EGFR, GNA11, KDR, NRAS, SMARCB1

Column: jcav07p2165.nxml--APC
Genes (5): ERBB2, GNAQ, KIT, PDGFRA, SMO

Column: jcav07p2165.nxml--ATM
Genes (5): ERBB4, GNAS, KRAS, PIK3CA, SRC

Column: jcav07p2165.nxml--BRAF
Genes (20): EGFR, ERBB2, FAS, FGFR1, FLT4, HRAS, IGF1, IGF2, KDR, KIT, KRAS, MDM2, MET, MTOR, NOTCH1, NRAS, PIK3CA, RET, TP53, VEGFD

Column: jcav07p2165.nxml--CDH1
Genes (5): FGFR1, HRAS, MLH1, PTPN11, TP53

Column: jcav07p2165.nxml--CDKN2A
Genes (5): FGFR2, IDH1, MPL, RB1, VHL
